Gene lists read by software from the paper's tables and supplementary files (Rummagene). Names were converted to human gene symbols, whatever the organism studied; row order is not kept.

Genes (16): USP5 CASP7 CASP9 CASP1 CAPN10 CAPN7 BAP1 CASP2 USP2 USP8 UCHL1 MALT1 CAPN5 CAPN14 LGMN CASP5
Column: oncotarget-04-1919.pdf-0-CTSH

Genes (11): PARK7 ATG4A ZRANB1 SENP5 SENP6 SENP8 ATG4C SENP1 IHH OTUD7B OTUB2
Column: oncotarget-04-1919.pdf-2-GFPT2

Genes (8): OTUD5 SERPINE2 OTUD1 YOD1 SERPINB5 SERPINB7 SERPINB9 SERPINB1
Column: oncotarget-04-1919.pdf-3-HSHIN1

Genes (10): ADAMTS8 ADAMTS13 ADAMTS4 ADAM19 ADAM17 ADAM30 ADAM10 ADAM28 ADAMTS10 ADAMDEC1
Column: oncotarget-04-1919.pdf-5-ADAM8

Genes (5): C1R MASP1 KLKB1 C2 F10
Column: oncotarget-04-1919.pdf-7-PRSS3

Genes (5): PARL RHBDD2 RHBDL1 RHBDF2 TPP1
Column: oncotarget-04-1919.pdf-10-ABHD7

Genes (7): PSMA7 PSMB1 PSMB11 PSMB3 PSMA1 PSMA2 PSMB10
Column: oncotarget-04-1919.pdf-11-PSMB5

Genes (24): PRSS22 ADAMTS12 PRSS33 MMP3 TMPRSS13 QPCT CTSV SERPINB7 SERPINB5 EPHX4 KLK10 MMP1 SHH FAP ADAM12 CST1 MMP7 TMPRSS3 DPEP1 OTUB2 MME MMP11 KLK11 GZMB
Column: oncotarget-04-1919.pdf-12-Gene

Genes (12): MASP1 DPP6 ASPA DPP10 DPYSL5 MEP1B TPSD1 MMP28 CMA1 CTSG ANPEP PCSK2
Column: oncotarget-04-1919.pdf-13-Gene

Genes (23): ADAMDEC1 TLL1 NAALAD2 MEP1A CAPN13 ADAM33 CFD USP2 SERPINA3 ADAMTS1 ELANE RELN TPSAB1 LVRN ABHD12B CPA3 GZMM UCHL1 CPM PCSK5 PAPPA2 PHEX NAALADL1
Column: oncotarget-04-1919.pdf-14-CAPN9

Paper: PMC3875759
